Source: Rummagene, which extracts columns of genes from supplementary tables. Genes are given as human symbols even where the study used another organism, and not in the table's order.

Genes (21): RBPJ, MAML1, JAG1, DNER, JAG2, NOTCH4, CREBBP, SNW1, DLL3, KAT2A, KAT2B, NOTCH3, DLL4, NOTCH2, DLL1, MAML2, NOTCH1, MAML3, CNTN1, CNTN6, EP300
Column: mmc10.docx-3-Gene
Caption: Supplementary TablesTable S1. Summary of 33 cancers in TCGA. Table S2. Some data resources. Table S3. Main references for Notch pathway components. Table S4. The DNA aberration level of the 22 core Notch genes. Table S5. Related lncRNAs for screened miRNAs

Paper: PMC9340535
